Source: Rummagene, which extracts columns of genes from supplementary tables. Genes are given as human symbols even where the study used another organism, and not in the table's order.

Genes (5): CFTR CPO CYP27A1 TEC TNIP1
Column: srep41758.nxml--Unnamed_0
Caption: **Table 1**  Minimal inhibitory concentrations (MICs) of four different cephalosporins and two glycopeptides against eight h-VISA and seven VISA clinical isolatesHV4CFCMZCTXCPOTECVAN

Paper: PMC5282487
